Paper: PMC6524927
Gene lists read by software from the paper's tables and supplementary files (Rummagene). Names were converted to human gene symbols, whatever the organism studied; row order is not kept.

Column: mmc2.xlsx-padj0_05_LC2-Unnamed_3
Caption: receptors (Rada-Iglesias et al., 2012, Simoes-Costa and Bronner, 2015) (Figures 3C, S3B, and S3C, **Table S2**)  Table S2. Downregulated Genes in ASXL1 Mutant NC Progenitor Cultures, Related to Figure 3
Genes (780): ABAT, ABCA10, ABCA9, ABCC9, ABCD2, ACTA2, ADAM12, ADAM21, ADAM32, ADAMTS3, ADGRB3, ADGRG1, ADGRL3, ADGRL4, AFF3, AGAP2, AIM2, AK9, AKAP6, ALG9, ALX4, AMHR2, AMPH, ANGPT2, ANGPTL1, ANKHD1-EIF4EBP3, ANKRD30B, ANKRD36C, ANKRD44, ANTXR2, APCDD1, APLP1, APOLD1, APPBP2, ARHGAP6, ARHGEF17, ARID5B, ARK2C, ARL10, ARMH1, ARNT2, ARPP21, ARX, ASCL1, ASIC1, ASIC4, ASTN1, ASXL1, ASXL3, ATF7, ATOH8, ATP1A2, AZIN2, B3GALT2, BAALC, BBS5, BCHE, BCL2, BCO1, BEAN1, BGN, BMP5, BMP6, BMPR1B, BOC, BTBD17, C11orf87, C16orf82, C1QTNF3, C5, C5orf24, C6orf118, C6orf163, CACNA1E, CACNA1G, CADM4, CAMK2A, CAPS2, CASZ1, CBLN2, CBX8, CCDC146, CCDC178, CCDC184, CCDC30, CCDC92, CCNB3, CCND2, CCNO, CD160, CD99L2, CDC20B, CDH18, CDH2, CDH20, CDH6, CDK14, CDKN2C, CDON, CEACAM21, CELF3, CEP112, CEP295NL, CERKL, CFAP206, CFAP221, CFAP44, CFAP54, CFAP61, CFAP92, CHD7, CHL1, CHSY3, CLDN11, CLDN18, CLEC18B, CLEC18C, CLEC19A, CLEC1A, CLEC4A, CLUL1, CLVS1, CLVS2, CNIH2, CNPY1, CNRIP1, CNTF, CNTFR, CNTN2, CNTN3, CNTN6, CNTNAP4, COL11A1, COL19A1, COL1A2, COL25A1, COL2A1, COL4A5, COL4A6, COLGALT2, COLQ, COMMD3, CPB2, CPE, CRB1, CRB2, CRIP2, CSRNP3, CTNNA2, CTXND1, CUBN, CUEDC1, CXCL17, CXCR4, CXXC4, CYP46A1, DACH2, DBH, DCC, DCDC1, DCHS1, DCLK2, DCT, DCX, DDR2, DENND6B, DGKB, DGKH, DIPK1C, DKK1, DLX1, DMRT3, DMRTA1, DMRTA2, DMTN, DNAH6, DNAH7, DNAH9, DNAI4, DNAJC12, DNER, DNHD1, DNM3, DOCK10, DOK6, DPYD, DPYSL4, DPYSL5, DRC1, DRGX, DRP2, DSCAML1, DSE, DTX4, DUSP6, EBF1, EBF2, EBF3, ECM1, EDAR, EFCC1, EFNA5, EFNB2, EFNB3, EGR3, ELAVL3, ELAVL4, ELOVL2, EMILIN1, EMX1, EMX2, EN1, EN2, ENKUR, ENOX1, ENPP2, EPCIP, EPHA3, EPHA4, EPHA6, EPHA7, EPHB1, EPX, ESRRG, ETV2, EYA4, F13A1, F2, F2RL2, FABP7, FAIM2, FAM107A, FAM167A, FAM181A, FAM181B, FAM221B, FAM222A, FAM89B, FAP, FAT4, FBLN7, FBN1, FBN2, FBXL14, FBXL17, FER1L6, FEZF2, FGF17, FGF18, FGF8, FGF9, FGL2, FIGN, FILIP1L, FKBP7, FLRT1, FMN2, FOXD2, FOXG1, FOXJ1, FOXP2, FOXP4, FOXQ1, FPGT-TNNI3K, FRMD4A, FSD1L, FSTL5, FZD1, FZD10, FZD3, GABRR2, GALNT15, GALNT16, GALP, GARIN1A, GATAD2B, GBX2, GDF7, GFRA1, GJB1, GLI3, GLIS3, GLRA1, GLRA2, GLRB, GLYATL2, GMNC, GNG11, GNG2, GNRHR, GPM6A, GPR135, GPR35, GPR82, GPR85, GREB1, GREB1L, GRIA1, GRIA3, GRIK1, GRIN3A, GRK5, GRM1, GRM3, GRM7, GSTM3, GUCY1B1, HAVCR2, HECTD2, HEG1, HEYL, HGFAC, HHAT, HIPK2, HIVEP3, HMCN1, HMGCLL1, HNF4A, HOMEZ, HOXB1, HP, HPCAL4, IFI27, IFI44L, IGDCC3, IGFBP5, IGSF6, IKZF1, IL17RD, ILDR2, IMPG2, INKA1, INPP4B, INSC, IQCN, ISLR2, ITGA4, ITGA8, ITGB7, ITGB8, ITPRID2, JAM2, KCNC1, KCNH7, KCNK10, KCNK2, KCNN3, KCNQ5, KCNRG, KDM6B, KIAA0408, KIAA1549L, KIAA1755, KIF26B, KLF12, KLHDC1, KLHDC8A, KLHDC8B, KLHL14, KMT2E, KY, L1CAM, LDB3, LEF1, LEMD1, LHX2, LHX9, LIX1, LMO3, LPL, LRATD1, LRCOL1, LRP2, LRRC10B, LRRC17, LRRC37A3, LRRC66, LRRC73, LRRIQ1, LRRK2, LRRTM2, LSAMP, LY6H, LYG1, LYST, MAB21L1, MAB21L2, MACROH2A1, MAK, MAML2, MAML3, MAMLD1, MAP1A, MAP1B, MAP2, MAP6, MAPK10, MAPK11, MATCAP2, MBD5, MBNL2, MBTPS2, MDGA1, MDGA2, ME3, MECOM, MEF2C, MEGF9, MEIG1, MEIS1, MEIS2, MEOX2, METRN, MEX3B, MINAR2, MKI67, MKRN3, MLC1, MLLT3, MMP16, MMRN1, MN1, MPEG1, MPPED1, MROH8, MSR1, MSRB3, MSTN, MSX1, MTCL3, MTSS1, MYH7, MYLK4, MYO16, MYOM2, MYT1L, NAV1, NAV3, NBPF1, NCALD, NCAM1, NCKAP5, NCOA6, NCR3LG1, NDNF, NDST4, NEFM, NEGR1, NELL1, NEUROD1, NEUROD4, NEUROG1, NEUROG2, NEXMIF, NF1, NFASC, NHLH1, NIN, NKAIN2, NKD1, NKX6-1, NKX6-2, NLGN1, NLGN3, NLRP1, NLRP14, NME5, NME9, NNAT, NOSTRIN, NOVA1, NPAS3, NR2E1, NR2F1, NR2F2, NR4A2, NRCAM, NRGN, NRIP1, NRN1, NSG2, NSMCE1, NUTM2A, NUTM2D, NXPH4, OAF, ODF2, OLFML1, OLIG1, OLIG2, OLIG3, ONECUT1, ONECUT2, ONECUT3, OR2D3, OTX1, P2RX3, P2RX6, PABPC5, PAX3, PAX5, PAX6, PAX8, PCBP4, PCDH12, PCDH15, PCDH19, PCDH9, PCDHB11, PCDHGB6, PCDHGC3, PCSK2, PDE10A, PDE1A, PDGFC, PDGFRB, PDZRN4, PEG10, PGAP1, PHACTR3, PHC2, PHOX2A, PHYHIPL, PI15, PIK3R1, PIK3R3, PKNOX2, PLAGL1, PLCD4, PLCL1, PLEKHD1, PLEKHG1, PLET1, PLXNA4, PLXNC1, PMFBP1, PNMA2, POTEC, POTEE, POU3F2, POU3F3, POU4F1, POU4F2, PPIL6, PRDM16, PRELP, PRH2, PRKCE, PRKN, PRR4, PRRX1, PRSS56, PRTG, PSAPL1, PSD2, PTN, PTPRN2, PTPRO, PTX3, PWWP3B, PYGO1, RAB33A, RAB36, RAB9B, RADX, RAI1, RANBP3L, RBMS3, RBP2, RCBTB2, RD3, RDH16, RELN, REV3L, RFTN2, RFX2, RFX3, RFX4, RGS20, RGS9, RHOJ, RIMBP2, RIN2, RNF152, ROBO2, RORB, RSPO1, RTL5, RTN1, RTN4RL1, RXRG, S100B, S1PR1, SARM1, SCD5, SCG2, SCML1, SCN11A, SCN1A, SCN3A, SCN7A, SCRG1, SCUBE1, SDK2, SEC31B, SEMA3A, SEMA3C, SETBP1, SEZ6L, SGIP1, SH3RF3, SHANK1, SHC3, SHC4, SHF, SIM2, SIMC1, SIX6, SLC17A6, SLC25A2, SLC28A2, SLC30A4, SLC39A5, SLC5A4, SLC5A7, SLC6A16, SLC8A3, SLIT2, SLITRK1, SLITRK5, SMIM17, SMLR1, SMOC1, SNAP25, SOBP, SORCS2, SOX1, SOX3, SOX5, SOX6, SP8, SP9, SPA17, SPACA9, SPAG6, SPATA13, SPATA31G1, SPATA46, SPEF2, SPHK1, SPRY1, SRGAP3, SRR, SSUH2, ST18, ST3GAL3, ST6GAL2, ST6GALNAC5, ST8SIA1, ST8SIA2, ST8SIA4, STMN2, STMN4, STXBP5L, SULF1, SUMO4, SV2C, SYNE1, SYT11, SYTL5, TAGLN3, TAL2, TANC2, TAS2R19, TAS2R50, TBC1D26, TBC1D9, TBX2, TCF12, TDO2, TECRL, TEKT1, TENM2, TET2, TH, TKTL1, TLE4, TLX3, TMEM106C, TMEM119, TMEM121, TMEM132C, TMEM163, TMEM169, TMEM170B, TMEM178A, TMEM196, TMEM204, TMEM229A, TMEM232, TMEM255A, TMEM71, TMEM74, TMPRSS5, TMSB15A, TNFRSF19, TNIK, TNRC18, TNS1, TPBG, TPPP3, TRH, TRIM66, TRIM9, TRMT9B, TSHZ1, TSHZ2, TSPAN11, TSPAN18, TSPAN19, TTC28, TTC3, TUBA1A, TUBA8, TWIST1, TXLNB, UBA7, UCP3, UNC5C, UNC80, UNCX, USP3, VASH1, VAX1, VAX2, VEGFD, VIM, VSTM4, VWA3A, VXN, WDR17, WDR64, WLS, WNT2B, WNT3A, WNT5B, WNT7A, WNT8B, YAF2, YY2, ZBTB16, ZBTB20, ZC3H12C, ZCCHC18, ZDHHC14, ZEB1, ZEB2, ZFHX3, ZFPM2, ZGPAT, ZIC1, ZIC4, ZNF248, ZNF25, ZNF385A, ZNF436, ZNF474, ZNF491, ZNF503, ZNF521, ZNF536, ZNF540, ZNF546, ZNF568, ZNF680, ZNF704, ZNF713, ZNF800, ZNF862, ZSWIM6
